Paper: PMC7111289 (part 2 of 2)
Source: Rummagene, which extracts columns of genes from supplementary tables. Genes are given as human symbols even where the study used another organism, and not in the table's order.

Column: mmc6.xls-Sheet1-IVRV
Caption: Supplementary File 5. Gene lists from Fig. 1
Genes (780): SNN, GNA15, HSPH1, MX1, HES4, LBH, GGT5, SLC25A12, CFLAR, NAMPT, BHLHE40, MYCBP, APOL6, TCF4, BCL3, IRF2BPL, CA2, C4A, TRAM1L1, ANGPTL4, CMPK2, HLA-C, SERPINB3, RHEBL1, RPL34, SLC16A3, PHF11, NLRC5, KRT17, C14orf93, CADM3, PDCD4, ACSS2, MUC1, IRAK3, RPL35A, PLAUR, TP63, MFSD12, NMI, SMAD3, GRB10, SLC6A9, KDM4D, GTPBP1, DOCK4, HK2, IFIH1, ZBTB16, CPEB3, FOXO1, SLC39A10, SLC71A1, CCL20, STC1, TLR4, PCGF5, IFI35, NAPA, DOLK, JAG1, TPM3, NREP, CD40, INSIG1, SLC25A22, EFNA1, BLZF1, ZFP64, FOSL1, SLC26A2, PHLDB2, ERAP2, SCO2, SLC6A6, FKBP7, SLFN5, HRCT1, SAMD9L, TRIB1, PSMB8, TNFAIP8, RIN2, IL6, CCL2, CPEB2, WFDC2, IDI1, ZG16B, MT1X, SDCBP, EPSTI1, TYSND1, PDE4D, KRT5, SLC7A6, FAS, MDK, ZC3H12A, NRP1, PLSCR1, BNC1, BPNT2, TOP1, PDE4DIP, TMEM123, PARP3, TMTC1, IL6R, CAV1, PERP, AMPD3, HLA-F, PARP10, IL15, FASN, SH3PXD2B, IGF1R, SAA1, RAET1G, PDZD2, STEAP1, NECTIN1, SH3RF3, THBD, CLMB, CTSC, RIMS2, HSPA1A, C1RL, BCAR3, TFPI2, METTL1, KRT6B, KIF20A, CNP, TNFAIP3, MVP, ZFP36, RNF44, IL1A, SHFL, S100A11, IRF9, FEN1, DTX3L, TMEM132A, MPZL2, LAMP3, AQP3, IGFL1, IGFBP3, ABCA1, EDN1, UBE2L6, PCLO, CXCL10, FOS, TRIM22, LPAR6, FKBP1A, PDGFRL, FAM117A, CCN2, IFNGR1, CAMKK2, EFEMP1, PSMB10, CD47, TMEM156, HMGA2, CIART, C1S, SUSD6, PSMG4, N4BP1, EMP3, LPCAT1, GPRC5A, FBXL2, CCBE1, IER5L, TENT5A, MYO1B, TDRD7, PMP22, MX2, TAP2, GRINA, GLRX, FGF2, TNNI2, PMAIP1, SFT2D2, HRH1, OSGEPL1, ITGB6, TMT1A, TKT, SP140L, TGFBR2, PIK3R1, RFX5, EVA1C, GLDC, TNFRSF25, GJA1, OPN3, CITED2, PSME1, PTGES, COL8A1, KRT6A, NCOA7, LAP3, SREBF1, LRP11, IDH1, CD68, RNF213, TGFBR3, IFITM1, TRIM29, EXT1, REC8, NFE2L3, HSPA8, ARRDC3, MMP28, TLR2, IGFBP6, MAP3K5, CYP1B1, AHNAK2, SLC26A6, GLUL, SIK1, ISG20, TRIM56, GMPR, UBA7, FADD, ARRDC2, HERC5, IER5, IL6ST, VEGFC, KLF4, CARD16, LOX, IRF7, BMP1, GRAMD2B, EIF2AK2, DENND3, CASP7, ITGA2, TRIB2, CDC25B, KIAA0040, TGM2, ACSL5, IFI30, SNAI2, ACTN4, PTRH2, PANX1, STARD5, GBP1, CEMIP2, DUSP6, KRT14, FDFT1, DSP, HPS3, HMGCS1, ABLIM2, SP100, TRIM47, IFI44, SPHK1, SAMHD1, FNDC3A, MT1E, MSN, TUBB3, BST2, IFITM2, SEMA3A, L1CAM, LY6E, BCL11A, SLC39A8, CFAP251, RPS14, PNISR, G0S2, KCTD1, SLC2A13, SDC4, LGR4, H2AC25, CHEK2, FBLN2, THY1, SGK1, TNIP1, IFIT3, ZNFX1, VGLL3, DKK1, KLF13, PGK1, ITGBL1, RRBP1, ADAR, IFIT1, SLFN12, EDARADD, NFKBIA, DCLRE1C, OTUD1, OGFOD1, BTD, CTSO, VANGL2, CMTR1, HIRA, TSC22D1, MTARC1, LRP8, TOR1AIP1, OAS3, COQ8A, SERPINB2, NEK6, RGS20, MCL1, ERG28, ARHGDIB, TNS3, DHCR7, DST, TIMP3, GPATCH11, CD14, DAPP1, C1R, BTN3A3, IRF2, SERPINE1, ADM, LIF, DUSP5, OSBPL5, ZMYM6, EGR1, SLC1A3, MRPS12, ACSS1, SAMD9, TNFRSF10A, FST, PARP12, C1GALT1C1, RICTOR, PODXL, ID1, IL15RA, F3, RIN1, KCNJ15, ZNF766, ZC3HAV1, DNAJA1, CASP8, NT5C3A, CASP4, CST3, TIMP1, SRGN, SPOCK1, ITPRIP, CEBPD, KLF6, DUSP1, IFI27, JADE2, ZFP36L2, PLEKHA7, RSAD2, COL7A1, HCAR2, ISG15, GCH1, RANBP6, ANXA8, SPCS3, TNS4, ARLN, LYN, LAMA3, SPRY2, TGM1, NIPAL4, DGLUCY, ZMIZ1, ASPH, ZMYND8, OAF, TMEM135, GBP3, KRT8, CD164, ZNF750, DSG3, SSH2, FADS2, RAB7B, RBM43, RELB, HELZ2, PRSS23, HLA-A, RIDA, CBR1, PTPRG, S100A9, COL17A1, WARS1, S100P, SQOR, S1PR3, BTN3A2, COL4A1, TAP1, RGS2, STK38L, ANPEP, LGALS3BP, HLA-E, BCL6, CDKN1C, GPX8, SERPINB13, MN1, SCD, IFI6, C3, IFI16, GM2A, PSME2, SERPINB5, RAB31, PSMB9, PPARGC1A, MRS2, NAB1, BLNK, TSC22D3, GJB3, FBXO6, ZNF30, CA9, MOV10, MAP4K4, IRF1, LDLR, BPNT1, GOLGA6L4, PLAU, PNP, TRIM21, FBXO32, CFB, SCARB2, SEMA4B, SOX7, ANXA6, RIGI, SOWAHC, PARP14, PKP1, ID3, SH3RF2, PDLIM1, AGL, C1orf116, PTGER4, IRS1, NUDCD1, THEMIS2, RAB20, ITGA5, TAPBPL, HDAC9, XAF1, NSDHL, SPATS2L, SERPINE2, ADPRS, CCND1, SERPINI1, CBR3, ELF1, PATL1, EYA1, NR2F2, PFKFB4, DAAM2, ZCCHC2, CD82, CCDC28B, OPTN, ZNF608, MAFF, SLC16A14, HIVEP1, IRF6, TLR3, ZFP36L1, EHD4, APOL2, PCSK9, GLB1, MICB, NNMT, SAR1A, TXNIP, NR3C1, RETSAT, NRCAM, USP18, ENO1, HEXIM2, ACLY, APOBEC3G, ACKR1, FERMT1, HIKESHI, SFN, SOX9, FXYD3, FGFBP1, HLA-B, IL20RB, KRT23, OASL, TMEM109, CXCL14, PNRC1, FAT2, RNF19B, DDX60L, TLE4, IFIT5, APOL3, PI3, NOP16, LYSMD2, CCL5, MYO1E, GLA, PARP9, DDX60, TIPE3, CD276, TRIM25, HPS4, STAT3, ZNF138, SORD, PID1, LIMA1, NPR3, H2BC12, KYNU, SECTM1, COL4A2, ITM2B, OAS1, SKP2, FAM50B, CUTC, PLEKHA4, NFKBIZ, TM4SF1, POP1, CPA4, MAP2K3, NDRG1, MLKL, CYP51A1, MAOA, COL4A6, IRF2BP2, FKBP5, FABP5, TLE1, HMGCR, DUSP23, ELMO3, FRAT2, KLF7, PLAAT4, HERC6, ADA, SOBP, PTPN13, STAT2, PAG1, NT5E, LPIN1, FOSL2, TRIM35, IFI44L, RBCK1, TRIM34, ENDOD1, CDKN2A, ADRB2, CKMT1A, OGFR, FLRT3, DUSP4, TASOR, IL1B, VAV3, ADAT2, ERRFI1, MT1M, TREX1, VDR, PNPT1, CIMAP1B, MSMO1, CXCL2, SLC46A1, GDPD1, THBS1, LSS, RIPK4, ALDOC, PFKM, IFITM3, CFH, CSTF3, CD44, MTSS1, JUN, KCNJ2, EPPK1, SELENOI, MEX3A, HSPA1B, SLC16A1, UNC119, GEMIN6, PI4K2B, BIRC3, TUBA4A, APOL1, CARD6, DHX58, TSLIG3A, MYC, WASHC4, SACK1A, RHOB, DPYD, PFDN6, GAS1, PRKD2, S100A8, FAM117B, TRIM38, NUB1, CASP1, STOM, ERAP1, MED24, TBC1D4, SLC25A28, TFRC, GJB5, RAC2, SOD2, STMN3, KCTD12, CXCL8, SERPINA3, NBN, JMJD6, B4GALT5, PELI1, LIN28B, PLAT, NOL6, VWA5A, PML, MAP2, APOBEC3F, DNER, SIX1, MYD88, SQLE, RGMB, RTEL1, STARD4, FGD6, LPCAT3, DSEL, SFRP1, PTX3, OSMR, TRIM65, IGSF3, SHISA5, GNL2, TRERF1, DCP1B, ALX1, TNFSF10, PUS7, SDC1, FLI1, FGFR3, CXCL1, AGTRAP, KLF3, AKR1C3, JUP, CCDC77, HAS3, RND3, NUDT6, SP110, TRIM5, BAG1, HSP90AA1, DRG1, CCND3, PHACTR3, N4BP2L2, ALG10, IFIT2, OAS2, RTP4, SULT1E1, SEPTIN6, NXF1, AVPI1, TRIM14, SLC2A6, CD58, ETS2, SORBS2, PROCR, FRMD4B, MASTL, QKI, DDX24, TFPI, CD59, STAT1, SLC38A5, TAPBP, MVK, ICAM1, VCAN, PRAMEF1, SERPINA1, JAK2, CLDN1, LRRFIP1, XDH, EREG, ARID5B, NTHL1, ITGB8

Column: mmc8.xlsx-Pattern1genes-Gene_Symbol
Caption: Supplementary File 7. Gene lists from patterns 1 through 20 from Supplementary File 6. These gene groups were defined by being expressed in common or by being specific for either virus. All genes had an FDR <0.01. EU, genes which were up regulated at early time points for both rhinovirus and influenza virus (common); ED, genes down regulated at early time points; LU, genes up regulated at late time points in common; LD, genes down regulated at late times in common; LUIV, influenzavirus-specific genes up regulated late; LDIV, influenzavirus-specific genes down regulated late; LDRV, rhinovirus-specific genes down regulated late; LURV, rhinovirus-specific genes up regulated late. No genes had a FDR<0.01 for pattern 17
Genes (603): MYEF2, CBL, SENP7, EXO1, USP31, APMAP, HS2ST1, METTL16, TMEM33, FAM161A, PNMA1, GK, DYM, SCYL2, HAT1, TMEM263, ATP9A, NAP1L1, EIF1B, PRSS16, AIF1L, MKI67, TRIM2, HNRNPUL1, WWP2, ZNF641, LMCD1, MATCAP2, ATXN2, FAM120AOS, CCDC34, FAM168B, ALG13, ING3, EEF1A1, KIAA1549, MAP3K20, USP40, ACBD7, SESTD1, PCM1, SPOPL, ORMDL1, SYTL1, EYA2, SVBP, IDH2, TMEM106C, SLC23A2, IMMP1L, ZNF77, MYO5C, LRRC49, RNF14, POPDC3, CCT6B, GGACT, PIDD1, LNPK, PLAAT3, DEPDC1, LZTFL1, BAIAP2L1, SDC2, MECP2, FAABTP, RAB3IP, KATNAL1, TPM1, PSD3, FAM149B1, GPC6, MDP1, ODC1, CPVL, BLOC1S6, RAD17, DZIP3, ZNF664, HAUS4, ZMYND11, MOCS2, PKNOX1, USP8, LRRC23, LYRM2, PXMP4, ARRDC4, WDR31, LPL, NBAS, EIF2AK3, ZZZ3, CERK, CIRBP, NALCN, CLCN5, PHC1, CDC14B, FHL1, HLCS, SORT1, USP34, GFPT1, PHYH, WDR76, CDCA3, UBE2K, SNX10, PTGS2, PLEKHM3, TRAPPC6A, PBRM1, AGFG1, ZFAND2B, HIRIP3, ALG9, RTKN2, CDC50A, POC1B, GPRASP2, KRT80, CYP20A1, SETBP1, DOCK11, PRKRA, USP22, TNRC6B, KLHL5, PADI2, CEP128, SYNJ2BP, TBC1D7, GK5, TET3, HBS1L, RAB15, ZNF318, HSD17B8, AGTPBP1, LRRIQ1, FRAS1, PACS2, CABLES2, PAPLN, CUX1, CEP20, AP1S2, CCDC15, PRADC1, PPIP5K1, AKAP9, APH1B, AAK1, RFLNB, ENAH, SPAST, CSRP2, EPB41L4B, CLCN3, ACOX1, THAP7, SH3GL3, MBP, PLA2G12A, MIA2, MCUB, TMSB15B, RUBCNL, PINK1, H2AZ2, UNC119B, WNT3, CHIC1, MTPAP, PRIM1, GDAP2, ENSA, ARHGAP26, DSCC1, LIMS1, LAMB2, UCP2, ITPR1, HACD2, CCSER2, ERO1B, TSPAN1, GLT8D2, MDFIC, ELMOD2, GLG1, MTMR12, CPE, CBX5, ASRGL1, ZFY, RBPMS2, LRP12, SAT2, PKMYT1, FAM221A, FBXO16, NANOS1, SWI5, HAUS2, ENOSF1, SEC63, GPNMB, C2orf76, SLC35B4, SNX6, ETFRF1, DLK2, GXYLT2, DESI2, BRI3BP, SLC48A1, FAM181B, GET1, PPP3CB, SKA1, CCDC152, FICD, NIPA1, PABPC1L, SLC25A16, MORC4, SVIP, H1-2, HMGB3, ARL3, TRA2B, KIF4A, ATPSCKMT, BTBD7, PER3, CCP110, ICA1, ATP6V1E2, PKP4, RRAGD, NCOA1, LSM14A, ZXDC, AS3MT, MNS1, FAM13B, USP53, DYNC2LI1, REEP2, YJU2B, PVR, RAB22A, MOSPD1, RWDD2A, DYNC2H1, DMAC2L, SNX24, DCUN1D2, GLRB, CRYL1, LPP, MAPKAP1, HNRNPLL, QTMAN, TMEM168, PMEPA1, AGPAT5, PPM1E, FAM171A1, PFKFB2, KLF12, ACP6, CNOT6L, PARD6A, SEMA3E, RAB2A, PRKCA, CCPG1, SCAPER, TMEM67, RAB28, IGF2R, SIRAL1, LIAS, TTC9, LPGAT1, E2F1, CENPM, SNX13, LYRM7, ZMYM6, TBC1D5, SETD7, PPP2R5E, RPUSD3, ITGB1BP1, TIGD7, KIF15, PRKAR2A, CDC42BPA, TP53I13, CLOCK, USP46, ACAP2, SH3BP2, TMEM139, TMX4, DNAJC21, UBL3, CLGN, STAM2, GLS2, MAVS, MKKS, U2AF1L4, DRAM2, TMEM39A, TULP3, HNRNPA0, GNPDA2, SLC25A27, MAP7D3, GPATCH2, TIMM10B, TACC1, INSR, DHFR, SUMF1, RPS23, ARRB2, TMEM181, DERA, PHOSPHO2, HOXB2, E2F7, GOLGA6L9, LRRC28, ATP6V1C1, FAM204A, ADCK2, KMT5B, QPCT, MPC2, RAB27A, DSC2, ZNF449, LAMP2, ABLIM1, PRKAA2, GXYLT1, GEMIN8, TRMT10A, ZMAT3, MTX3, NDFIP1, FBXO25, GKAP1, AKTIP, FEZ1, AGBL5, AKNA, ABCC3, ARHGEF2, CENPA, ZNF185, SMIM11, PARD3, MYO5A, RAD51C, ZDHHC2, UNC13B, PCNX2, RAB11FIP1, PHKB, CNRIP1, ICA1L, SYBU, SLC30A5, SRSF8, BCAT1, TNPO3, TAF9B, RAB17, ZNF106, NR1D2, CREBL2, DNAJC3, ATL3, EFHC1, TLCD4, APOOL, MSRB3, KIAA0232, MRPL19, KLHL12, TMEM170B, CALU, BRPF3, CEP70, RIT1, HES6, TMEM116, MDM4, GPAM, NUBPL, CEP57, TMEM40, GGA2, TULP4, SORL1, GLIS3, PPP4R3B, FLCN, MTURN, XRRA1, NAXE, MRPS16, EPB41L5, CLK4, TMEM182, TIMM44, IDNK, ADGRA2, ACO1, CEP78, TP53INP1, KIF5B, PCLAF, PREPL, JHY, KDM5D, ZRANB1, KLHL23, NNT, UBE4B, INAFM1, ESRP1, CREB3L2, MAP1B, SLC30A9, FBXL20, SSX2IP, ST6GALNAC5, CYB5D2, LAMTOR3, TFDP2, PARVA, CPEB4, CLCN4, SAMD5, DENND1B, E2F8, DXO, ATRN, MESP1, SNRNP48, EIF4E3, TMEM218, SSR1, CNTLN, TRIB3, ZDBF2, UPF3B, ITGAE, ZXDB, ALG10B, BEX2, MAN1A2, DLG1, SYNE1, CYP1A1, MBOAT2, TIFA, SEC22A, RHOQ, ZWINT, GATD1, FECH, SH3BGR, FOXRED2, ARG2, PPP1R3E, SIK2, DNAL4, ANAPC16, HDGFL3, PRR11, KIDINS220, PHTF2, DYNC2I2, USP37, OSTM1, NIBAN1, BNIP3L, VAPA, PDE5A, WDR33, RPAIN, SEL1L, WSB2, PKIG, JMJD7, NT5DC2, GCAT, CIBAR1, TBC1D31, UBXN2B, KCMF1, ARB2A, MFSD6, CWC27, CDK19, GUF1, TBL1X, ZSCAN18, FAM20B, NIT1, WDR35, MIB1, LIN7B, SMAD4, CGRRF1, BORCS7, WWC2, SFR1, SLC9D1, ERMP1, CMTM4, RFC1, USP47, SH3BGRL2, SMAD2, CCHCR1, NMT2, PPP1R9A, MORN4, ITGAV, CENPU, VPS37A, PMVK, TCF7, CCNE2, SMARCE1, RBM24, CDKAL1, POGZ, ARNT, MITF, GDF15, DERL1, CSDE1, AGAP1, CDKL2, STOX1, PLPP5, NDUFV3, ARHGAP22, ORAI2, JADE1, BRCA1, LARP6, HOOK3, EIF4B, APPL2, ETF1, RPL27A, SP2, LYRM9, PRICKLE1, LARP1B, SERAC1, ZNF573, PHF20L1, STAG1, STMP1, MTMR2, GID8, A1BG, GPATCH11, MMGT1, MTFR1L, ISYNA1, SMCO4, KATNA1, ATAD2, HSBP1L1, CENPE, PTPN11, MPZL3, LPXN, SPC25, TSN, RAB3B, NEO1, STRBP, KLHL27, SOS2, DNAJB6, ARHGAP19, SPACA9, SNX16

Column: mmc8.xlsx-Pattern2genes-Gene_Symbol
Genes (142): PARP10, NAPA, APOL6, MX2, BST2, DDX60, ZNFX1, PLEKHA4, TLR2, GBP1, IFITM1, TRIM22, HELZ2, APOL1, SAMD9L, OASL, IFIT1, PSMB9, NMI, PARP12, RBM43, LY6E, SAMD9, TYMP, IFIH1, DHX58, IL15RA, TGM2, TLE4, PARP9, TLR3, APOBEC3G, DAPP1, TDRD7, IFIT2, PHF11, PML, DDX60L, CXCL11, IFIT3, HERC6, APOBEC3F, THEMIS2, GPATCH11, TRIM14, IFI6, SECTM1, HLA-F, LAP3, USP18, STAT2, TRIM5, GBP3, C1S, ADAR, TAP1, CMPK2, SPATS2L, NT5E, CMTR1, TRIM34, SCARB2, EPSTI1, OGFR, PRKD2, CIMAP1B, IL15, RNF31, REC8, RIMS2, FBXO6, CASP1, SLC25A28, PLSCR1, SP110, IFI44L, ISG15, TENT5A, NLRC5, TRIM38, SHFL, RIGI, CASP7, RTP4, UBE2L6, OAS1, TNFSF10, HLA-E, DTX3L, PARP14, RICTOR, IRF7, IRF9, ARRDC3, NT5C3A, HES4, IFI35, OAS2, CCL5, GMPR, PNPT1, PSMB8, MYD88, XAF1, TRIM21, APOL3, OAS3, TRIM56, CXCL10, RSAD2, SP100, UBA7, NCOA7, HERC5, IRF1, FLT3LG, IRF2, IFI27, CNP, CPEB2, SHISA5, MX1, GBP4, IFIT5, IFI44, CD68, TREX1, N4BP1, EHD4, ANGPTL4, ZCCHC2, PDZD2, APOL2, RNF213, ISG20, LAMP3, RBCK1, SAMHD1, IFI16, STAT1, TAP2, EIF2AK2

Column: mmc8.xlsx-Pattern3genes-Gene_Symbol
Genes (239): NPAS2, COL17A1, KLK10, CITED2, MT1E, NFKBIA, MYO1E, PHACTR3, KLF13, BIRC3, SRD5A1, PRSS23, DSP, MT1M, PHLDB2, MAP2K3, SLCO3A1, HPCAL1, TNFAIP2, PLXNA2, NIBAN2, SULT1E1, TP63, S100A8, CCL20, ICAM1, PLAAT4, BNC1, AHNAK, CFB, NR3C1, CLMB, PID1, TRIM29, NEDD9, GAL, NFKBIE, GLUD1, CCL5, AVPI1, CCBE1, THBS1, DUSP1, SH3KBP1, FGFR3, BIK, CD44, COL7A1, LYPD6, FGD6, KLF3, TACC2, COL4A6, LDAF1, EFNB1, DNER, SDR16C5, TRIM35, AMPD3, LACTB, TRIM47, PLAUR, C3, IGFBP6, TNS4, SLC7A2, PIK3R1, SULF1, TNIP1, KRT14, EDN1, SFRP1, EFNA1, NNMT, PIM3, AHNAK2, PTGES, DENND3, CAVIN2, TRNP1, BCAR3, PKP1, GJB3, RHEBL1, B4GALT1, CDC25B, ZFP36L2, KLF2, PDLIM5, DST, SOWAHC, CLDN1, MMP28, ABLIM3, MTSS1, SAR1A, KAZN, HDAC9, IL1B, IL24, SERPINE2, SLC31A2, SLC46A1, PODXL, KRT5, GLUL, ITPRIP, TAF4B, PER1, EVA1C, WFDC2, SLC2A13, FBXL16, MISP, KYNU, ADAM15, ZC3H12A, IRF2BPL, FRAT2, TNFAIP3, SFN, L1CAM, RAET1G, SERPINB3, MED24, FKBP5, ZC3H12C, TMEM135, ARHGEF16, ARSI, SQOR, COL4A2, CNKSR3, TBC1D4, GRB10, SERPINB2, C1orf116, TSC22D1, AQP3, BCL2L1, NAB1, SGK1, RELB, TNFAIP1, CDKN1C, GJB5, PTGER4, CD276, SUSD6, DAB2IP, ADAT2, ZFP36L1, EPPK1, AFAP1L1, TRAF3, ABTB3, MAOA, BAIAP2, RGS2, KRT6B, GAS1, SAA1, KCNN4, SOD2, ITGA5, COL8A1, SH3BP1, SLC2A6, IRAK3, FXYD3, STMN3, FAS, MT1X, FZD4, THBD, SRCAP, SDC4, MAST4, CHEK2, FLRT3, INHBA, NRP1, UBN2, TYSND1, PDE4D, ELMO3, TMTC1, COL4A1, MUC1, SYNC, TGM1, LAMA3, TLE1, PI3, SERPINA1, SLC39A8, MN1, SPOCK1, BMP2, PELI1, IKBKE, PDLIM7, TRIM16, ZMYND8, SNAI2, PNRC1, CBLB, DMD, SH3TC1, FLNB, FOSL2, SACK1A, SH3RF2, SORD, SIK1, ITGB8, P3H2, SLC22A5, KLF9, S100P, SDCBP2, CD82, ATP8B2, PITPNC1, KRT6A, MPZL2, ABCG1, ZC3HAV1, NR4A1, OSBPL10, CDR2L, ZBTB16, TIMP3, KRT17, FOXO1, SNCAIP, S100A9, LRP11, PLEKHA7

Column: mmc8.xlsx-Pattern4genes-Gene_Symbol
Genes (117): CUL5, DUSP9, AMN1, DCAF6, SERPINB13, RTN3, SLC25A4, CELF2, IER5L, CSTA, MSI1, SMPDL3B, TSPAN15, SSBP2, DKK3, SEC14L2, ARTN, KLHL13, PEG10, GRHL1, C11orf71, GCLC, SLAIN1, CCNJL, GNAQ, RALGPS2, DOCK9, OBSL1, GBE1, TRIO, VEGFB, SERTAD4, AMOT, RASEF, NOTCH1, PEX39, GASK1B, GPR153, FGFR2, POLI, FADS1, YPEL3, ARHGAP5, HDAC1, MAPKAP1, CAMSAP1, MPP7, MORF4L1, CENPI, MYO5C, FAM171B, RAB4A, PRMT2, HOOK1, CUL3, SCD, KIF3A, PRTFDC1, PIERCE1, MLLT11, DCPH1, SNCA, ATP2A2, TMEM41B, RAB38, SH3PXD2A, GSE1, EXOC6, PLS1, ELAVL2, OPA1, PPIP5K2, BEX4, REEP6, SNX10, EPCAM, TPST2, HTRA1, SLC27A2, CIBAR1, ALDH3A2, MYO1D, CLCC1, HTATSF1, GPD1L, KRT19, PTPN3, SULF2, RCN2, ADGRA3, PDK3, SH3BGRL, SERPINF1, USP7, SMIM3, RHOBTB3, CA11, CTSV, LIFR, GPR160, SBNO1, URI1, PHTF1, MPP2, NHLH2, SLC25A11, SCD5, DNAJC28, TCEA3, ALDH1A3, THRB, USP9X, RLN2, COCH, RALGPS1, FZD5, SSU72

Column: mmc8.xlsx-Pattern5genes-Gene_Symbol
Genes (55): YPEL2, PRRT3, SLC46A3, FBLN2, EPN3, ZBED8, GTF2IRD2, DBP, LYPLAL1, ZNF429, ZNF780A, NFIA, KRT15, PCSK6, CXXC5, EEIG1, SERP2, PBX1, MYCL, CYP2U1, CELSR2, SEPTIN8, F8, EXD3, CAT, ETV1, NUDT6, NEURL1B, BNC2, GCOM1, C2orf68, TIMP4, FAM43A, TCFL5, SLC41A3, HEXIM2, ZG16B, PIP4P2, OLFML2A, KLHDC8B, PROM2, ZNF605, PCYOX1, THY1, RASSF4, PPP1R3C, APPBP2, PBX4, PDE4A, SYNGR1, BCLAF1, ZKSCAN1, GRAMD2A, HIKESHI, RNF128

Column: mmc8.xlsx-Pattern6genes-Gene_Symbol
Genes (97): IL1RAP, ARSB, PRKAB2, POLR1G, FKBP2, EIF1AD, FUNDC2, FBN2, MKNK2, NRAS, JUN, GTPBP2, AREG, SYNE3, SF3B5, ZNF143, FGFRL1, HUS1, TCOF1, NFKBIB, SPTLC1, SRPRA, ASB1, MYADM, CDC25A, MAP1LC3B, CYB561D1, ENTPD7, SLC35D1, IER3, SHISA9, RAB32, CCNA1, SPRING1, ORMDL2, IPO4, PLEKHB2, HINT1, HIPK2, AP2B1, BIRC5, MAN2A1, YKT6, ANKRD13C, HIF1AN, LRRC59, EIF4EBP2, GMFB, MYO10, TP53RK, EIF1AY, LMAN1, PBDC1, AIFM2, TNFRSF10B, MCFD2, MLEC, EIF2S1, ATP2B1, MRTO4, RAPH1, USP15, PPM1A, RRM2, ANXA5, AGO2, PDXK, DCP2, HSPA5, YRDC, ODF2, GABPB1, IRGQ, GAR1, ANKHD1, TESK1, TNFRSF12A, MED21, HS6ST2, CCN1, RPL32, NOP9, ACER3, PTPRK, AVEN, MICAL2, EBNA1BP2, HM13, HYOU1, LURAP1L, TMEM40, TRMT112, MYDGF, POLR3D, MSRA, PRICKLE4, LCN2

Column: mmc8.xlsx-Pattern7genes-Gene_Symbol
Genes (131): STC2, RAB33B, XBP1, ZNF311, AHR, AUNIP, UBALD2, PRNP, DLC1, NUPR1, SIAH1, CSKMT, ZNF202, SIPA1L2, ANKRD11, MKX, ZNF181, TES, CREBRF, CBS, EIF4EBP1, SLC7A11, AJUBA, ASNS, AARS1, TMEM268, SH3BP2, NFKBIL1, SLC22A15, CSRNP2, CCDC174, TUBE1, GRPEL2, PCK2, ZC3H8, CENPL, PIM1, ZRANB3, FAM107B, ZBTB38, EIF2S2, ZSCAN12, TMEM154, ZNF16, SLC31A1, HERPUD1, LRATD2, SHISA2, NATD1, NFIL3, ERMAP, ZNF502, COX19, GIN1, DET1, ETV5, KCTD15, SHMT2, SLC7A1, LMO4, ZNF214, ARHGEF37, G0S2, CDKN2B, AZI2, KANSL1, FAM167A, TMEM267, SLC3A2, VLDLR, KLHL24, CEP120, VEGFA, OSBPL6, SMOX, TRIB3, CEBPG, CAMTA2, MTHFD2, YARS1, ASS1, PSPH, ZKSCAN7, KRCC1, MTUS1, CARS1, PHLDA1, TNRC18, NTN4, IL20RB, ECM2, LDLRAD3, ZNF140, SLC1A4, PHGDH, RUNX2, CHAC1, GDPD1, GPX8, SH2D4A, TSC22D3, SOCS2, RNF41, FBXL4, SLC6A9, HBEGF, ZBED3, SLC1A5, ZNF419, KRABD4, BLTP3A, PXK, GDF15, ZNF773, SESN2, DDR2, ZNF256, NHSL1, PSAT1, FANCE, ZNF425, IFRD1, OGT, GPT2, JDP2, CTH, JMY, SEL1L3, DDIT3, CBX4, SNTB1

Column: mmc8.xlsx-Pattern8genes-Gene_Symbol
Genes (79): TNFRSF21, CD14, SERPINB13, FKBP7, DAAM2, MXD4, MAP2K6, PCYT2, FBXL2, ZNF608, ACSS2, KIAA1217, ZNF750, KCNJ15, ABCA1, RBM47, C4A, S1PR5, NR2F2, IGSF3, NPR3, PBX1, CA9, VAV3, PRMT2, LPAR6, PLAT, GM2A, FAT2, SLC6A6, VWA1, SH3PXD2B, ALDOC, PCDH18, IL1R1, PFKM, PCSK9, TRIB2, EYA1, VWA5A, ZMYM6, MVK, ARHGDIB, FDFT1, PNISR, DHCR24, FBXO32, NREP, RAB7B, SMOC1, FADS2, TFPI, IDH1, DFFB, ARID5B, TMT1A, TRERF1, PCYOX1, EFNB3, SCD, NDRG4, DHCR7, ADA, CPA4, CXCL14, FAM117A, PAG1, PPARGC1A, AKR1C3, TNNI2, PMP22, ANXA6, NEK6, SNN, G6PD, MEX3A, TM4SF1, LGR4, GLDC

Column: mmc8.xlsx-Pattern9genes-Gene_Symbol
Genes (29): GADD45A, TMEM39A, SELENOS, SNAPC1, KPNA4, NFKBIB, FAM53A, PPP1R15A, PRKAB1, PEA15, SMG5, RAD51, POLR3C, RASSF1, DNAJB9, RUBCNL, GOSR2, PRELID3A, CDADC1, FSD1L, DHRS3, CBS, OGT, GDAP1, U2AF1L4, NR2C2AP, TRIOBP, CDC42EP1, UPP1

Column: mmc8.xlsx-Pattern10genes-Gene_Symbol
Genes (67): HYAL2, METTL1, MYBBP1A, DNAJB1, HSPA1B, SPCS3, MBOAT7, ABCE1, TLR4, PBX2, HSPA1A, GEMIN6, PRORP, HSPA8, DOLK, NXF1, GDF6, PTRH2, MICB, FBXO33, GNL2, AGL, NOL4L, JMJD6, MRPS12, CHPF2, SLC7A6, NFYA, SLC61A1, CA2, CHRNA5, OAZ2, LTV1, COL5A1, LGALSL, HSPA2, DNAJA1, TFRC, PUDP, CDC26, TIMM17A, PPIF, HSPH1, ERCC6L, ARLN, EXOSC3, TPRG1L, LGALS8, TSLIG3A, URB2, EYA3, DIMT1, F3, UTP11, MED31, PHLDA2, FEN1, DSEL, FAR2, SOBP, RBM12, MIX23, SRRM1, MAGEE1, STIP1, SMTN, FTSJ3

Column: mmc8.xlsx-Pattern11genes-Gene_Symbol
Genes (61): TUBA1A, NRARP, LIPG, RPL35A, NSDHL, SRRT, GALNT2, STARD4, RHOB, FGFBP1, DIDO1, IDI1, C1GALT1C1, FKBP1A, ATP5MC3, FASN, IL6R, CYP51A1, BCCIP, MVD, TFPI2, CEMIP2, LRP8, LSS, HMGCR, LBH, LPCAT1, PFDN6, HMGCS1, RBIS, TUBA4A, SDC3, ELOVL6, KIAA0930, CCL2, CCN2, TPM3, H2AC20, MSMO1, FADS2, IER5L, INSIG1, SRGN, TGFBR2, MRPL4, SQLE, ZBED2, H2BC5, MYCBP, HSP90AA1, HSPE1, CAPRIN1, FLRT3, RPL34, LDLR, DHX9, ACLY, DUSP6, ANP32E, TGM2, COL5A1

Column: mmc8.xlsx-Pattern12genes-Gene_Symbol
Genes (15): SHROOM2, MTCL2, MTURN, TNFRSF10D, LTBP3, GLS, PGBD4, UNKL, PPL, ALS2CL, DIXDC1, BTG2, NFYA, SAPCD2, TMEM158

Column: mmc8.xlsx-Pattern13genes-Gene_Symbol
Genes (64): ZFP64, PCLO, SMOC1, TCF4, PDE4DIP, FAM117B, ALX1, NAV1, MBLAC2, HRCT1, ZNF30, FERMT1, NEK6, UNC119, PRXL2B, MCM6, CUTC, EHMT2, NUDT6, SMARCA2, ZNF138, EDNRA, TCAIM, KCTD12, RNF113A, SLITRK5, TRAM1L1, SERPINA1, BST1, GGPS1, SORBS2, KDM4D, PLCB3, MFSD11, FAM50B, N4BP2L2, MTARC1, PERP, TWF2, TKT, ITGA2, RWDD2B, SEPTIN6, EEF2K, CIART, CALHM2, TASOR, TRIM65, ACSS1, PTPN13, FKBP7, SRD5A3, PDE8B, SLC35A5, JUP, CRACDL, CDKN2A, SUSD2, EFEMP1, TARBP1, ZFP41, DEF6, C1RL, C14orf93

Column: mmc8.xlsx-Pattern14genes-Gene_Symbol
Genes (9): OGA, ALCAM, PRRC2C, PCBP2, RANBP17, GCC2, MDN1, TNKS2, SKI

Column: mmc8.xlsx-Pattern15genes-Gene_Symbol
Genes (52): GPR161, IL1A, SPAG9, ATF3, FNDC3A, ID1, PLK3, KLF6, NFKBIZ, SLC71A1, ZC3HAV1, KLF10, RGMB, HSCB, SLCO3A1, RPS6KC1, VEGFC, UBN2, FSTL3, FOSL1, JAZF1, HCAR2, PTX3, NRG1, CLTB, FGF2, JUNB, PLCB4, MAL2, LYPD6B, PRR15, RBMS2, SH3KBP1, KLF4, CXCL2, CITED2, SACK1F, EGR1, KDM6A, LIF, NOCT, BMAL2, AEN, MAP4K4, PMAIP1, DAB2IP, SLC31A2, TINAGL1, MAFF, IRF1, MXD1, BBS12

Column: mmc8.xlsx-Pattern16genes-Gene_Symbol
Genes (9): ERLIN1, NKRF, EGLN1, RANBP6, STC1, PITPNB, SLFN11, TFRC, ARHGAP29

Column: mmc8.xlsx-Pattern18genes-Gene_Symbol
Genes (33): LETM2, SLC7A2, ALKBH2, NLE1, FBXL4, RAB24, IL18, ZNF697, ARMC5, ZNF395, TPK1, PITX1, PHACTR3, YIF1B, G0S2, SOX15, TRIP10, CXXC1, SPEF2, FLRT2, ABCG1, AHNAK2, CD55, ITGB4, CCBE1, VARS2, LAMB1, AHNAK, ZFHX3, KLF3, PLEC, TPRA1, LAMB3

Column: mmc8.xlsx-Pattern19genes-Gene_Symbol
Genes (26): SPRY1, TRIM25, TMEM62, AZI2, TTC39B, IGFBP3, RBM11, GCH1, GTPBP2, SPATS2L, TLK2, NT5C2, TXNIP, BLZF1, MAP2, NCOA7, APOBEC3A, GATA6, FYTTD1, EGR1, SLFN5, FST, NUDCD1, APOBEC3B, DCLRE1C, RND3
